Paper: PMC9935928
Source: Rummagene, which extracts columns of genes from supplementary tables. Genes are given as human symbols even where the study used another organism, and not in the table's order.

Column: BMRI2023-2507683.nxml--Gene_name
Caption: above 606 active compound-related and 303 disease-related genes, resulting in 80 Simiao pill-HUA targets (**Table 1**)  Overlapping targets of active components of Simiao pill and hyperuricemia in this studyGAAG6PC1TLR2CASP8EDN1SLC22A2STAT3TP53EPOTLR4LPLNOS3IFNGCYP11A1INSSLC2A2CXCL8CRPGCGUCP2CYP2C8PARP1JAK2CYP2C19CD40LGABCG2CCL2IL10XDHNLRP3APOEACAT1APOBCOG2TNFRSF11BALDH2G6PDIL6RIL18SLC6A3
Genes (40): PPARG, FASN, PPARA, HNF4A, GPT, SIRT1, P2RX7, RAPGEF4, SOD1, AGT, CYP2E1, APP, HTR2A, TGFB1, SERPINE1, ADIPOQ, CAT, IL6, HNF1A, NGF, ERCC1, NFATC1, VEGFA, LEP, ESR1, NPPB, COL1A1, GCK, LCN2, NPPA, SELE, NQO1, KHK, IGF1R, IL1B, TNF, MAOA, POMC, MYC, MAPK1

Column: BMRI2023-2507683.nxml--Gene_name_1
Genes (40): CD40LG, IL10, XDH, JAK2, STAT3, GCG, TLR2, COG2, IL6R, SLC6A3, G6PD, TLR4, EPO, TNFRSF11B, CYP2C19, EDN1, CRP, GAA, ALDH2, CASP8, IL18, APOE, CCL2, UCP2, IFNG, NOS3, PARP1, CYP2C8, NLRP3, SLC22A2, TP53, LPL, APOB, INS, CYP11A1, ACAT1, SLC2A2, CXCL8, G6PC1, ABCG2
